Paper: PMC9052663
Gene lists read by software from the paper's tables and supplementary files (Rummagene). Names were converted to human gene symbols, whatever the organism studied; row order is not kept.

Column: 12974_2022_2461_MOESM1_ESM.docx-0-Antibodies
Caption: Single-cell suspensions from spleens, lymph nodes, and CNS from d0, d**1**  Additional file 1: Figure S1. MOG35-55-induced EAE clinical score. (A) MOG35–55-induced EAE in C57BL/6J mice by immunization with 200 μg of MOG35–55, emulsified in CFA on day 0. Mice also received 300ng of PTX i.v. on days 0 and 2. EAE disease severity was followed until chronic phase (d21) and mean clinical score ± SEM for n=10 mice/group were shown. (B) Percentage of disease incidence of immunized mice described in (A) is shown. (C) TNFα production by CD4+ T lymphocytes isolated at peak disease (d14) from spleen, LN and CNS after in vitro stimulation. Representative flow cytometric plots (left panels) and quantification (right panels) of CD4+c-Met- vs c-Met+ T cells are depicted. Mean values ± SEM for n=8 mice/group are shown. (D) Representative flow cytometric histograms (left panels) and Gmean/Isotype quantification (right panels) of CCR4 and PSGL-1 expression on CD4+c-Met- and c-Met+ T cells from spleen, LN and CNS extracted at peak disease (d14). Mean values ± SEM for n=5 mice/group are shown. Figure S2. 2D2 CD4+Vα3.2+c-Met- and c-Met+ polarized Th1 cells characterization in vitro. (A) Flow cytometry gating strategy for the identification of 2D2 CD4+Vα3.2+ T cells. Live lymphocytes were first selected for their morphology using FSC/SSC parameters, followed by the exclusion of doublets and dead cells (AQUA), and CD4+Vα3.2+ T lymphocytes were subsequently selected. (B) Representative flow cytometric histograms at day 6 post-Th1 differentiation of the expression of Itgα9 on 2D2 CD4+Vα3.2+c‐Met- and c‐Met+ T cells. (C) Gmean/Isotype quantification by flow cytometry of 2D2 polarized Th1 cells at day 6 post-differentiation of CCR4, CCR3 and PSGL-1 gated on 2D2 CD4+Vα3.2+c‐Met-and c‐Met+ T cells. Data are representative of three independent experiments and mean values ± SEM for n=3 mice/group are shown. Figure S3. Trafficking profiles of 2D2 c-Met+ polarized Th1 T cells on non-activated HUVECs in an in vitro flow assay system. (A) Representative flow cytometry plots for the normalization of the relative number of transmigrated cells (red population) using fluorescent counting beads (blue population) upon stimulation with indicated antibodies. (B) Adherent polarized 2D2 CD4+Vα3.2+c-Met- and c-Met+ Th1 T cells in coculture on non-activated HUVECs were individually tracked and monitored for transmigration between different compartments for 45 minutes. Captured (left panel), transmigrating (center panel) and transmigrated (right panel) T cells were analyzed separately. Data are presented as the means of 3 fields and are representative of three independents experiment. Mean values ± SD are shown. (C) Absolute numbers for c-Met- and c-Met+ captured (top panels) and transmigrated (bottom panels) cells in presence (left panels) or absence (right panels) of CXCL12 at indicated time points counted during the in vitro flow assay system described in Fig. 4C and D. Figure S4. Integrin  [...]
Genes (14): CCR2 CCR3 CCR4 CCR5 CCR6 CCR8 CD4 CD44 CD69 CXCR3 IL17A MET PTPRC SELPLG
